Paper: PMC8126351
Source: Rummagene, which extracts columns of genes from supplementary tables. Genes are given as human symbols even where the study used another organism, and not in the table's order.

Column: aaem-9-e26.nxml--Unnamed_1
Caption: network (Fig1). Network analyzer considered topological properties including Degree, betweenness centrality (BC) and Stress (**Table 1**)  The list of 32 top hub-bottlenecks of COVID-19 fatality-based network with their corresponding degree (K) and betweenness centrality (BC) valuesFGAFGGFGBORM1ORM2PPBPPF4CRPAPOA2SAA1ACTBCFBLCATCETPTLN1SAA2FGL1CFIYWHAZYWHAEAZGP1S100A8CFHR1CFHR3PON3PRDX6ARHGDIBTAGLN2TRIM33TUBB1SH3BGRL3UGP2
Genes (29): ACTB, APOA2, ARHGDIB, AZGP1, CETP, CFB, CFHR1, CFHR3, CFI, CRP, FGL1, LCAT, ORM1, ORM2, PF4, PON3, PPBP, PRDX6, S100A8, SAA1, SAA2, SH3BGRL3, TAGLN2, TLN1, TRIM33, TUBB1, UGP2, YWHAE, YWHAZ
